Gene lists read by software from the paper's tables and supplementary files (Rummagene). Names were converted to human gene symbols, whatever the organism studied; row order is not kept.

Genes (41): CDKN2B POT1 FAT3 PTPRD KDR NOTCH1 KRAS NFE2L2 NF1 CSMD2 KMT2D SMARCA4 NOTCH2 AKT1 STK11 MYC RET NOTCH3 TTN PTEN MET PKHD1L1 CCND1 ALK VEGFA USH2A RB1 BRAF MUC16 NOTCH4 ROS1 ATM TP53 EGFR PIK3CA CDKN2A ERBB2 MDN1 TERT ZFHX4 MAP3K1
Column: mmc2.xlsx-PSC-Unnamed_1

Genes (31): MET STK11 TERT LRP1B LRP2 BRAF EGFR MAP3K1 ATM PTPRD MYC OBSCN ROS1 CDKN2A ALK AKT1 ERBB2 SDHA KMT2D FAT3 MDM2 TP53 KRAS SMARCA4 MUC16 VEGFA RET RB1 TSHZ3 FAT4 PIK3CA
Column: mmc2.xlsx-LASC-Unnamed_1

Genes (31): SLX4 NOTCH1 PIK3CA MET ALK MAP3K1 TP53 NOTCH3 FGFR3 SMARCA4 MLH1 CCND1 RET BRAF BRCA2 CDKN2A KRAS FLT1 NF1 NRAS PTEN ATM STK11 ERBB4 EGFR KDR DICER1 RB1 NOTCH2 ERBB2 LRRK2
Column: mmc2.xlsx-LCC-Unnamed_1

Genes (30): WSCD2 DAXX ATM NBPF15 RET SYNE1 ALK PTPRD WDR17 ERBB2 KRAS MET TRAF3 BRAF FANCM CYLD AKT1 PDLIM7 NOTCH1 FGFR3 KRT86 OBSCN KMT2D TP53 CDKN2A CSMD3 PIK3CA ROS1 EP400 CCND1
Column: mmc2.xlsx-pLEC-Unnamed_1

Genes (13): EGFR MAML2 KMT2D PTEN KDM6A TERT TET2 PIK3CA FGFR3 TP53 FANCA BCOR KAT6A
Column: mmc2.xlsx-pSGT-Unnamed_1

Genes (15): ERBB2 BRCA2 ITIH2 FANCA PIK3CA ATM MUC16 CDKL5 NUTM1 TP53 EPHA5 TRIO TUBA1B USP6 STAG2
Column: mmc2.xlsx-pNMC-Unnamed_1

Paper: PMC10362419
